Paper: PMC13645638
Gene lists read by software from the paper's tables and supplementary files (Rummagene). Names were converted to human gene symbols, whatever the organism studied; row order is not kept.

Column: 41586_2026_10954_MOESM1_ESM.pdf-2-ANTIBODY
Genes (25): CD69, IDO1, CD8A, PDPN, IL7R, CD274, CD68, CD4, CD14, GATA3, SOX10, CD163, TOX, CD27, HNF1A, THBD, CD1C, BCL6, CTLA4, FOXP3, SIGLEC1, PECAM1, ITGAX, FUT4, PTPRC

Column: 41586_2026_10954_MOESM1_ESM.pdf-3-Unnamed_0
Genes (6): ITGAX, CXCL13, CD68, LAMP3, PLA2G2D, CD8A

Column: 41586_2026_10954_MOESM1_ESM.pdf-4-PRODUCT
Genes (7): CD14, FCGR3B, IL3RA, CD68, NCAM1, CD19, ITGAX

Column: 41586_2026_10954_MOESM1_ESM.pdf-7-PRODUCT
Genes (9): ITGAM, CD4, PTPRC, SELL, CD8A, IL2, ITGAX, CD44, FOXP3
